Paper: PMC4698155
Gene lists read by software from the paper's tables and supplementary files (Rummagene). Names were converted to human gene symbols, whatever the organism studied; row order is not kept.

Column: jad-48-3-jad150398-s003.xlsx-PCGs-Gene_name
Caption: protein coding gene to be differentially expressed between AD and control (Fig. 2A and **Supplementary File 3**)  Genes differentially expressed in LOAD hippocampus. Differentially expressed protein-coding genes (PCGs), long intergenic ncRNAs (lincRNAs) and antisense RNAs in the hippocampi of 4 LOAD patients and 4 controls  Click here for additional data file
Genes (136): IGSF22 GAL3ST2 MKRN2OS MRGPRF STAP1 DLK1 HTR3B INPP5B HSBP1 TAC1 SUSD3 DEGS2 CHEK2 TRIM72 SLC1A7 PAGE4 ADRA1D VGLL3 DENND2C TNNT2 BCL6B BCHE ANO1 SLFNL1 FGF10 GPRIN2 TRAM2 THEMIS MOV10L1 S100A9 DPP4 EDNRA FREM3 ACP5 GCH1 DHRS2 SLC35F4 CHIT1 OTX1 NGB SLC5A5 BMP4 SLC43A1 KRT19 PIGB RHEBL1 BTK CDRT15L2 TRABD2A IGF2 ARHGAP36 CYSRT1 IRF6 SCX WNT11 MYO1G AVP DDX3Y TFAP2D GRP SLC5A7 LAMC2 ACRBP TNFAIP6 ZNG1E DTHD1 PEG3 NPSR1 GUCA1C KDM5D P2RX2 GHSR SCN11A PLAC8 FAM81B LTK CACNA1F NLRP4 SLC26A4 FOXJ1 FNDC1 EGR2 MST1R CABP7 SCGN GPR149 GRK7 CHRNA3 DNAI3 SETD9 SPEF2 MPP4 SGCG LCN12 VAV3 FHIP1A SERPINE1 SLC26A9 PPP1R1C TH KIF23 NUTM2A SFTPC RPS4Y1 EIF1AY TTLL6 ADRB3 SLC18A2 MCOLN3 CFAP77 CPA4 SLC49A3 SKAP1 ULBP1 IL15RA RFESD S100A8 SULT1B1 DKK1 LIPC PKD1L2 ANGPTL5 TRHR KRT5 TEX29 ACKR3 SLC47A2 MCHR2 CD6 KLHL38 FAP SMTNL2 MYBPC1 IL1R2 F13A1 PRKAR1B
